Paper: PMC9537011
Gene lists read by software from the paper's tables and supplementary files (Rummagene). Names were converted to human gene symbols, whatever the organism studied; row order is not kept.

Column: DM2022-9891299.nxml--Gene_symbol
Caption: STRING to screen the most significant clusters of the DEGs. As revealed in Figures **4**  The top hub genes of CCLECXCL10IRF7IFIT3CTLA4ISG15OAS2RASD2CCL5GBP1OAS1
Genes (10): CCL5 CTLA4 CXCL10 GBP1 IFIT3 IRF7 ISG15 OAS1 OAS2 RASD2
